Paper: PMC10912018
Gene lists read by software from the paper's tables and supplementary files (Rummagene). Names were converted to human gene symbols, whatever the organism studied; row order is not kept.

Column: 41375_2024_2138_MOESM1_ESM.pdf-8-Gene_name
Genes (5): CSF3R, DNMT3A, GNB1, MPL, NRAS

Column: 41375_2024_2138_MOESM1_ESM.pdf-11-SF3B1
Genes (5): GATA2, IDH1, KIT, MYD88, SF3B1

Column: 41375_2024_2138_MOESM1_ESM.pdf-19-MYC
Genes (5): ANKRD26, JAK2, MYC, NOTCH1, PTEN

Column: 41375_2024_2138_MOESM1_ESM.pdf-29-PPM1D
Genes (7): ASXL1, CALR, CEBPA, MUC16, PPM1D, SETBP1, SRSF2
